Paper: PMC2714109
Source: Rummagene, which extracts columns of genes from supplementary tables. Genes are given as human symbols even where the study used another organism, and not in the table's order.

Column: ar2689.nxml--Unnamed_0
Caption: using Primer 3 Software and UCSC Genome Bioinformatics [26], and are presented in Table **1**  Exon-spanning PCR primersARPVEGFPlGFMMP-1MMP-2MMP-3MMP-8MMP-9MMP-13MT1-MMPTIMP-1TIMP-2
Genes (8): MMP9, MMP3, MMP2, MMP14, VEGFA, MMP13, TIMP1, MMP8
